Paper: PMC11108066
Source: Rummagene, which extracts columns of genes from supplementary tables. Genes are given as human symbols even where the study used another organism, and not in the table's order.

Column: dnnd-14-33.nxml-Table_1-Genes
Genes (8): EIF3A RPL23A AHSA1 RPL19 CUL7 RPL11 HSPA5 NOP2
